Source: Rummagene, which extracts columns of genes from supplementary tables. Genes are given as human symbols even where the study used another organism, and not in the table's order.

Genes (179): ADAMTS1, ADAMTS4, ADORA3, APOLD1, ARC, AREG, ARRDC2, ATF3, AVPR1A, BAG3, BCL3, BCL6, BHLHE40, BIRC3, BMP2, BTG1, BTG2, C11orf96, C2CD4B, C5AR1, C8orf48, CCL2, CCL4, CCN1, CCN2, CD163, CD69, CDKN1A, CEBPB, CEBPD, CEMIP2, CH25H, CHMP1B, CITED2, CLEC4E, CSF3, CSF3R, CSRNP1, CXCL2, CXCR2, CXCR4, CYB561D1, CYTIP, DDIT4, DEPP1, DORIP1, DUSP1, DUSP2, DUSP5, DUSP6, EGR1, ERRFI1, ETS2, F2RL3, F3, FAM107A, FCGR2A, FNDC1, FOS, FOSB, FOSL1, FOSL2, FOXC1, FOXS1, FPR1, FZD5, GADD45B, GADD45G, GCNT2, GEM, GFOD1, GLUL, GPR4, HBEGF, HOOK2, HSPA1B, HSPA6, IER2, IER5, IGSF21, IL10RA, IL33R, IL6, IL7R, INHBB, IRS1, ITGAX, ITK, ITPKC, ITPRIP, JUN, JUNB, JUND, KCNA4, KCNA5, KLF10, KLF15, KLF2, KLF4, KLF9, LDLR, MAFF, MCL1, MIDN, MMP19, MMP25, MS4A7, MYC, NAMPT, NEDD9, NFKBIA, NLRP3, NNMT, NR4A2, OSM, PDK4, PER1, PHLDA1, PIM1, PLAUR, PPP1R10, PPP1R15A, PPP1R15B, PRDM1, RASD1, RCAN1, RELT, RGS1, RGS16, RGS4, RHOB, RHOH, RHOU, RND1, RNF122, S100A8, S100A9, S1PR1, SELL, SERPINE1, SGK1, SH3TC1, SIK1, SLA, SLC11A1, SLC19A2, SLC25A25, SLC2A3, SLC7A5, SLCO2B1, SLCO4A1, SNAI1, SOCS2, SOCS3, SOX17, SRGN, STAB1, STC1, STK17B, TAMALIN, TCIM, THBD, THBS1, THEMIS2, TIPARP, TMEM100, TNFAIP3, TNFSF8, TNFSF9, TOB2, TREM1, TRIB1, TSC22D3, TSPYL2, VMP1, VNN2, ZC3H12A, ZFAND5, ZFP36
Column: 12920_2018_379_MOESM5_ESM.xlsx-Sheet1-Unnamed_0
Caption: expressed in both diabetic and idiopathic gastroparesis as compared to their controls (Additional file **5**)  Table S5. Differentially expressed genes common in diabetic gastroparesis and diabetic controls and idiopathic gastroparesis and controls. (XLSX 107 kb)

Genes (180): ADAMTS1, ADAMTS4, APOLD1, ARC, AREG, ARRDC2, ATF3, AVPR1A, BAG3, BCL3, BCL6, BHLHE40, BIRC3, BMP2, BTG1, BTG2, C11orf96, C2CD4B, C5AR1, C8orf48, CCL2, CCL4, CCN1, CCN2, CD163, CD69, CDKN1A, CEBPB, CEBPD, CEMIP2, CH25H, CHMP1B, CITED2, CLEC4E, CSF3, CSF3R, CSRNP1, CXCL2, CXCR2, CXCR4, CYB561D1, CYTIP, DDIT4, DEPP1, DORIP1, DUSP1, DUSP2, DUSP5, DUSP6, EGR1, ERRFI1, ETS2, F2RL3, F3, FAM107A, FCGR2A, FNDC1, FOS, FOSB, FOSL1, FOSL2, FOXC1, FOXS1, FPR1, FZD5, GADD45B, GADD45G, GCNT2, GEM, GFOD1, GLUL, GPR4, HBEGF, HOOK2, HSPA1B, HSPA6, IER2, IER5, IGSF21, IL10RA, IL33R, IL6, IL7R, INHBB, IRS1, ITGAX, ITK, ITPKC, ITPRIP, JUN, JUNB, JUND, KCNA4, KCNA5, KLF10, KLF15, KLF2, KLF4, KLF9, LDLR, LOC102724428, MAFF, MCL1, MIDN, MMP19, MMP25, MS4A7, MYC, NAMPT, NEDD9, NFKBIA, NLRP3, NNMT, NR4A2, OSM, PDK4, PER1, PHLDA1, PIM1, PLAUR, PPP1R10, PPP1R15A, PPP1R15B, PRDM1, RASD1, RCAN1, RELT, RGS1, RGS16, RGS4, RHOB, RHOH, RHOU, RND1, RNF122, S100A8, S100A9, S1PR1, SELL, SERPINE1, SGK1, SH3TC1, SIK1, SLA, SLC11A1, SLC19A2, SLC25A25, SLC2A3, SLC7A5, SLCO2B1, SLCO4A1, SNAI1, SOCS2, SOCS3, SOX17, SRGN, STAB1, STC1, STK17B, TAMALIN, TCIM, THBD, THBS1, THEMIS2, TIPARP, TMEM100, TMIGD3, TNFAIP3, TNFSF8, TNFSF9, TOB2, TREM1, TRIB1, TSC22D3, TSPYL2, VMP1, VNN2, ZC3H12A, ZFAND5, ZFP36
Column: 12920_2018_379_MOESM5_ESM.xlsx-Sheet1-Unnamed_1

Genes (630): AARD, ABCA6, ACHE, ACKR2, ADAM28, ADAM8, ADAMTS1, ADAMTS15, ADAMTS2, ADAMTS4, ADAMTS9, ADAMTSL3, ADCY7, ADGRD1, ADGRG3, ADORA3, ADRA1A, AIF1, ALDH1A3, ALOX5, ALOX5AP, AMIGO1, ANPEP, AOAH, APBB1IP, APOBR, APOLD1, ARC, AREG, ARHGAP18, ARHGAP30, ARHGAP9, ARL4C, ARL5B, ARRDC2, ARRDC3, ATF3, AVPR1A, B3GNT5, BAG3, BCAT1, BCL11B, BCL3, BCL6, BDKRB2, BHLHE40, BICC1, BIN2, BIRC3, BMP2, BTG1, BTG2, BTK, C11orf96, C16orf54, C1QA, C1QB, C1QC, C2CD4B, C3AR1, C5AR1, C5AR2, C8orf48, CASS4, CCDC146, CCDC88C, CCKAR, CCL2, CCL3, CCL4, CCL4L1, CCL8, CCN1, CCN2, CCN5, CCNL1, CCR1, CD109, CD14, CD163, CD163L1, CD209, CD300A, CD300E, CD4, CD53, CD55, CD68, CD69, CD84, CD86, CD93, CD96, CDKN1A, CEBPB, CEBPD, CEMIP2, CFP, CH25H, CHMP1B, CHRM1, CHSY1, CITED2, CLEC4E, CLEC7A, CNTN4, COBLL1, COL12A1, COL1A2, COLEC12, CPA3, CPM, CRABP1, CREB5, CSF1, CSF1R, CSF2RA, CSF2RB, CSF3, CSF3R, CSRNP1, CST7, CTSG, CTSS, CX3CL1, CXCL2, CXCL8, CXCR1, CXCR2, CXCR4, CXCR6, CYB561D1, CYBB, CYP1B1, CYP21A2, CYP7B1, CYTH4, CYTIP, DAPP1, DBNDD1, DCN, DCUN1D3, DDIT4, DENND2D, DEPP1, DIO2, DLL1, DNM1, DOCK2, DOCK8, DOK2, DORIP1, DSC2, DSP, DUSP1, DUSP10, DUSP2, DUSP5, DUSP6, DUSP8, EBF1, EBI3, EBLN2, ECM1, ECRG4, EFEMP1, EGR1, EGR2, EGR3, ELF4, ELMO1, ELOVL7, EMB, EMILIN2, EMP1, EPHB3, ERF, ERN1, ERRFI1, ETS1, ETS2, EVI2A, EVI2B, F11R, F13A1, F2RL3, F3, FAM107A, FBN1, FBXO2, FCER1G, FCGR2A, FCGR3A, FCGR3B, FCN1, FERMT3, FGD2, FGR, FIP1L1, FLT1, FLT4, FMNL1, FNDC1, FOLR2, FOS, FOSB, FOSL1, FOSL2, FOXC1, FOXC2, FOXS1, FPR1, FPR2, FPR3, FREM1, FRMD4B, FUT4, FYB1, FZD5, GABRB2, GADD45B, GADD45G, GALNT13, GALNT15, GALNT16, GALNT6, GAP43, GATA2, GCNT2, GCSAML, GDF5, GEM, GFOD1, GFPT2, GLI1, GLUL, GNA15, GPR132, GPR34, GPR4, GPR65, GPRC5A, GRAP2, GREB1, GZMK, HAS1, HAS2, HAVCR2, HBB, HBD, HBEGF, HCK, HCLS1, HDC, HILPDA, HIVEP1, HK3, HOOK2, HOXA2, HPGDS, HS3ST3A1, HSPA1A, HSPA1B, HSPA6, HYAL2, ICAM1, IER2, IER3, IER5, IGFBP6, IGSF21, IKZF1, IL10, IL10RA, IL12RB1, IL12RB2, IL15RA, IL18R1, IL1B, IL1R2, IL2RA, IL32, IL33R, IL6, IL7R, INHBA, INHBB, INKA1, INPP5D, IPCEF1, IRF2BP2, IRS1, ITGA11, ITGA4, ITGA5, ITGAM, ITGAX, ITGB2, ITK, ITPKC, ITPR2, ITPRIP, JUN, JUNB, JUND, KCNA4, KCNA5, KCNJ15, KCNJ8, KCNN3, KCNQ1, KCTD21, KLF10, KLF15, KLF2, KLF4, KLF6, KLF9, KLHL15, KLHL38, KLHL6, KREMEN1, KRT24, LAIR1, LAMA2, LAPTM5, LAT2, LAX1, LCN10, LCN6, LCP1, LCP2, LDLR, LEF1, LEPR, LGMN, LIF, LILRA2, LILRA5, LILRA6, LILRB2, LILRB3, LILRB4, LILRB5, LPAR5, LRG1, LRRC25, LRRC70, LSP1, LTBP4, LVRN, LY75, LYVE1, LYZ, MAF, MAFB, MAFF, MAPK7, MARCO, MCL1, MEFV, METRNL, MFAP5, MIDN, MME, MMP19, MMP25, MMRN1, MNDA, MPEG1, MPZL2, MPZL3, MRC1, MRGPRF, MS4A2, MS4A4A, MS4A6A, MS4A7, MSR1, MT1A, MT1M, MT1X, MT2A, MTSS1, MUSK, MXRA5, MYC, MYO1F, MYO1G, NAMPT, NCF2, NCF4, NCKAP1L, NEDD9, NET1, NFAM1, NFKBIA, NFKBIZ, NGB, NLRP3, NNMT, NOS3, NR2F2, NR4A1, NR4A2, NR4A3, NRARP, OGFRL1, OMD, OSCAR, OSM, OSR2, P2RY1, P2RY13, PARVG, PCSK5, PDE4B, PDGFRA, PDK4, PELI2, PER1, PHLDA1, PIEZO2, PIK3AP1, PIK3R5, PIK3R6, PIM1, PLA2G2A, PLAUR, PLCB4, PLCG2, PLEK, PLEKHG1, PLK3, PMAIP1, PNP, PNRC2, PPP1R10, PPP1R15A, PPP1R15B, PPP1R3C, PRDM1, PREX1, PREX2, PRKG2, PRLR, PROB1, PROX1, PRPH, PRSS12, PRSS3, PTHLH, PTPN6, PTPRC, PTX3, RAC2, RASD1, RASGEF1B, RASGRP4, RASSF5, RBKS, RBM47, RCAN1, REL, RELT, RGS1, RGS13, RGS16, RGS18, RGS2, RGS4, RHBDF2, RHEX, RHOB, RHOH, RHOU, RIOX1, RNASE1, RND1, RND2, RND3, RNF122, RNF152, RNF34, RORA, RUNX1, RUNX3, S100A8, S100A9, S1PR1, SAMSN1, SAT1, SEC14L1, SELE, SELL, SELPLG, SEMA3D, SERPINA1, SERPINE1, SERTAD1, SERTAD3, SFRP4, SGK1, SH2B3, SH3TC1, SHISA3, SHISA6, SIDT1, SIGLEC1, SIGLEC11, SIGLEC5, SIGLEC6, SIK1, SIRPA, SIRPB1, SIRPB2, SKIL, SLA, SLC10A6, SLC11A1, SLC16A9, SLC19A2, SLC1A3, SLC25A25, SLC2A3, SLC37A2, SLC45A3, SLC7A5, SLCO2B1, SLCO4A1, SLFN11, SNAI1, SOCS2, SOCS3, SOX17, SPI1, SPON2, SPRY1, SRGN, SRPX2, SSH2, ST14, ST3GAL1, STAB1, STAB2, STARD8, STC1, STK17B, STMN2, STX11, STXBP2, SULF1, SYK, SYNGR3, TAGAP, TAGLN3, TAMALIN, TASL, TBX1, TBXAS1, TCF21, TCIM, TESPA1, THBD, THBS1, THBS2, THEMIS2, TIAM1, TIPARP, TLNRD1, TLR2, TLR4, TMC8, TMEM100, TMEM154, TMEM236, TMEM74, TNFAIP3, TNFAIP8, TNFRSF10A, TNFRSF10C, TNFRSF1B, TNFSF8, TNFSF9, TNXB, TOB1, TOB2, TPRG1, TPSAB1, TPSB2, TRAF4, TREM1, TRIB1, TRIM61, TRIM63, TSC22D3, TSHZ2, TSKU, TSPYL2, TTYH3, TUBB3, TYMP, TYROBP, UAP1, UCHL1, UNC45B, VASH2, VAV1, VCAN, VEGFA, VIPR1, VMP1, VNN2, VSIG4, WAS, WDFY4, WNT10B, WNT2B, ZBTB21, ZC3H12A, ZFAND5, ZFP36, ZFP36L1, ZFP36L2, ZFP82, ZNF30, ZNF331, ZNF416, ZNF607, ZNF835
Column: 12920_2018_379_MOESM4_ESM.xlsx-Sheet1-GeneName
Caption: gene transcripts were differentially expressed between idiopathic gastroparetics and non-diabetic non-gastroparetic controls (Additional file **4**)  Table S4. Differentially expressed genes in idiopathic gastroparesis and idiopathic controls. (XLSX 155 kb)

Genes (630): AARD, ABCA6, ACHE, ACKR2, ADAM28, ADAM8, ADAMTS1, ADAMTS15, ADAMTS2, ADAMTS4, ADAMTS9, ADAMTSL3, ADCY7, ADGRD1, ADGRG3, ADRA1A, AIF1, ALDH1A3, ALOX5, ALOX5AP, AMIGO1, ANPEP, AOAH, APBB1IP, APOBR, APOLD1, ARC, AREG, ARHGAP18, ARHGAP30, ARHGAP9, ARL4C, ARL5B, ARRDC2, ARRDC3, ATF3, AVPR1A, B3GNT5, BAG3, BCAT1, BCL11B, BCL3, BCL6, BDKRB2, BHLHE40, BICC1, BIN2, BIRC3, BMP2, BTG1, BTG2, BTK, C11orf96, C16orf54, C1QA, C1QB, C1QC, C2CD4B, C3AR1, C5AR1, C5AR2, C8orf48, CASS4, CCDC146, CCDC88C, CCKAR, CCL2, CCL3, CCL4, CCL4L2, CCL8, CCN1, CCN2, CCN5, CCNL1, CCR1, CD109, CD14, CD163, CD163L1, CD209, CD300A, CD300E, CD4, CD53, CD55, CD68, CD69, CD84, CD86, CD93, CD96, CDKN1A, CEBPB, CEBPD, CEMIP2, CFP, CH25H, CHMP1B, CHRM1, CHSY1, CITED2, CLEC4E, CLEC7A, CNTN4, COBLL1, COL12A1, COL1A2, COLEC12, CPA3, CPM, CRABP1, CREB5, CRYBG1, CSF1, CSF1R, CSF2RA, CSF2RB, CSF3, CSF3R, CSRNP1, CST7, CTSG, CTSS, CX3CL1, CXCL2, CXCL8, CXCR1, CXCR2, CXCR4, CXCR6, CYB561D1, CYBB, CYP1B1, CYP21A2, CYP7B1, CYTH4, CYTIP, DAPP1, DBNDD1, DCN, DCUN1D3, DDIT4, DENND2D, DEPP1, DIO2, DLL1, DNM1, DOCK2, DOCK8, DOK2, DORIP1, DSC2, DSP, DUSP1, DUSP10, DUSP2, DUSP5, DUSP6, DUSP8, EBF1, EBI3, EBLN2, ECM1, ECRG4, EFEMP1, EGR1, EGR2, EGR3, ELF4, ELMO1, ELOVL7, EMB, EMILIN2, EMP1, EPHB3, ERF, ERN1, ERRFI1, ETS1, ETS2, EVI2A, EVI2B, F11R, F13A1, F2RL3, F3, FAM107A, FBN1, FBXO2, FCER1G, FCGR2A, FCGR3A, FCGR3B, FCN1, FERMT3, FGD2, FGR, FIP1L1, FLT1, FLT4, FMNL1, FNDC1, FOLR2, FOS, FOSB, FOSL1, FOSL2, FOXC1, FOXC2, FOXS1, FPR1, FPR2, FPR3, FREM1, FRMD4B, FUT4, FYB1, FZD5, GABRB2, GADD45B, GADD45G, GALNT13, GALNT15, GALNT16, GALNT6, GAP43, GATA2, GCNT2, GCSAML, GDF5, GEM, GFOD1, GFPT2, GLI1, GLUL, GNA15, GPR132, GPR34, GPR4, GPR65, GPRC5A, GRAP2, GREB1, GZMK, HAS1, HAS2, HAVCR2, HBB, HBD, HBEGF, HCK, HCLS1, HDC, HILPDA, HIVEP1, HK3, HOOK2, HOXA2, HPGDS, HS3ST3A1, HSPA1A, HSPA1B, HSPA6, HYAL2, ICAM1, IER2, IER3, IER5, IGFBP6, IGSF21, IKZF1, IL10, IL10RA, IL12RB1, IL12RB2, IL15RA, IL18R1, IL1B, IL1R2, IL2RA, IL32, IL33R, IL6, IL7R, INHBA, INHBB, INKA1, INPP5D, IPCEF1, IRF2BP2, IRS1, ITGA11, ITGA4, ITGA5, ITGAM, ITGAX, ITGB2, ITK, ITPKC, ITPR2, ITPRIP, JUN, JUNB, JUND, KCNA4, KCNA5, KCNJ15, KCNJ8, KCNN3, KCNQ1, KCTD21, KLF10, KLF15, KLF2, KLF4, KLF6, KLF9, KLHL15, KLHL38, KLHL6, KREMEN1, KRT24, LAIR1, LAMA2, LAPTM5, LAT2, LAX1, LCN10, LCP1, LCP2, LDLR, LEF1, LEPR, LGMN, LIF, LILRA2, LILRA5, LILRA6, LILRB2, LILRB3, LILRB4, LILRB5, LOC102724428, LPAR5, LRG1, LRRC25, LRRC70, LSP1, LTBP4, LVRN, LY75, LYVE1, LYZ, MAF, MAFB, MAFF, MAPK7, MARCO, MCL1, MEFV, METRNL, MFAP5, MIDN, MME, MMP19, MMP25, MMRN1, MNDA, MPEG1, MPZL2, MPZL3, MRC1, MRGPRF, MS4A2, MS4A4A, MS4A6A, MS4A7, MSR1, MT1A, MT1M, MT1X, MT2A, MTSS1, MUSK, MXRA5, MYC, MYO1F, MYO1G, NAMPT, NCF2, NCF4, NCKAP1L, NEDD9, NET1, NFAM1, NFKBIA, NFKBIZ, NGB, NLRP3, NNMT, NOS3, NR2F2, NR4A1, NR4A2, NR4A3, NRARP, OGFRL1, OMD, OSCAR, OSM, OSR2, P2RY1, P2RY13, PARVG, PCSK5, PDE4B, PDGFRA, PDK4, PELI2, PER1, PHLDA1, PIEZO2, PIK3AP1, PIK3R5, PIK3R6, PIM1, PLA2G2A, PLAUR, PLCB4, PLCG2, PLEK, PLEKHG1, PLK3, PMAIP1, PNP, PNRC2, PPP1R10, PPP1R15A, PPP1R15B, PPP1R3C, PRDM1, PREX1, PREX2, PRKG2, PRLR, PROB1, PROX1, PRPH, PRSS12, PRSS3, PTHLH, PTPN6, PTPRC, PTX3, RAC2, RASD1, RASGEF1B, RASGRP4, RASSF5, RBKS, RBM47, RCAN1, REL, RELT, RGS1, RGS13, RGS16, RGS18, RGS2, RGS4, RHBDF2, RHEX, RHOB, RHOH, RHOU, RIOX1, RNASE1, RND1, RND2, RND3, RNF122, RNF152, RNF34, RORA, RUNX1, RUNX3, S100A8, S100A9, S1PR1, SAMSN1, SAT1, SEC14L1, SELE, SELL, SELPLG, SEMA3D, SERPINA1, SERPINE1, SERTAD1, SERTAD3, SFRP4, SGK1, SH2B3, SH3TC1, SHISA3, SHISA6, SIDT1, SIGLEC1, SIGLEC11, SIGLEC6, SIK1, SIRPA, SIRPB1, SIRPB2, SKIL, SLA, SLC10A6, SLC11A1, SLC16A9, SLC19A2, SLC1A3, SLC25A25, SLC2A3, SLC37A2, SLC45A3, SLC7A5, SLCO2B1, SLCO4A1, SLFN11, SNAI1, SOCS2, SOCS3, SOX17, SPI1, SPON2, SPRY1, SRGN, SRPX2, SSH2, ST14, ST3GAL1, STAB1, STAB2, STARD8, STC1, STK17B, STMN2, STX11, STXBP2, SULF1, SYK, SYNGR3, TAGAP, TAGLN3, TAMALIN, TASL, TBX1, TBXAS1, TCF21, TCIM, TESPA1, THBD, THBS1, THBS2, THEMIS2, TIAM1, TIPARP, TLNRD1, TLR2, TLR4, TMC8, TMEM100, TMEM154, TMEM236, TMEM74, TMIGD3, TNFAIP3, TNFAIP8, TNFRSF10A, TNFRSF10C, TNFRSF1B, TNFSF8, TNFSF9, TNXB, TOB1, TOB2, TPRG1, TPSAB1, TPSB2, TRAF4, TREM1, TRIB1, TRIM61, TRIM63, TSC22D3, TSHZ2, TSKU, TSPYL2, TTYH3, TUBB3, TYMP, TYROBP, UAP1, UCHL1, UNC45B, VASH2, VAV1, VCAN, VEGFA, VIPR1, VMP1, VNN2, VSIG4, WAS, WDFY4, WNT10B, WNT2B, ZBTB21, ZC3H12A, ZFAND5, ZFP36, ZFP36L1, ZFP36L2, ZFP82, ZNF30, ZNF331, ZNF416, ZNF607, ZNF835
Column: 12920_2018_379_MOESM4_ESM.xlsx-Sheet1-GeneID

Genes (474): ABCG1, ACKR1, ACTC1, ADAMTS1, ADAMTS4, ADAMTSL1, ADAMTSL2, ADAMTSL3, ADCY2, ADCYAP1, ADGRG1, ADGRG3, ADORA3, ADRA2B, ADRB2, ALPL, ANPEP, APCDD1L, APOLD1, AREG, ARID5B, ARL4C, ARRDC2, ARRDC3, ATF3, AVPI1, AVPR1A, B3GNT5, BAG3, BCL6, BHLHE40, BIRC3, BMP2, BMP4, BNC1, BTG1, BTG2, C11orf96, C19orf38, C1QB, C1QTNF1, C2CD4B, C5AR1, C5AR2, C6orf141, C8orf48, CASS4, CBX8, CCDC141, CCDC146, CCKAR, CCL18, CCL3, CCL4, CCL4L1, CCL5, CCN1, CCN2, CCN5, CCNH, CD163, CD3E, CD4, CD55, CD69, CD8A, CD93, CD96, CDC42EP2, CDH1, CDKN1A, CDKN1C, CEBPB, CEBPD, CEMIP2, CES1, CGN, CH25H, CHMP1B, CHSY1, CILP, CITED2, CLDN5, CLEC4E, COL6A2, CPM, CPNE4, CPNE6, CSF1R, CSF3, CSF3R, CSRNP1, CSRNP3, CST6, CTSW, CXCL2, CXCL9, CXCR1, CXCR2, CXCR4, CXCR6, CYB561D1, CYTIP, DCUN1D3, DDIT4, DEPP1, DIAPH2, DIAPH3, DLL1, DOCK2, DOK7, DORIP1, DUSP1, DUSP2, DUSP4, DUSP5, DUSP6, EBF1, EBI3, EDNRB, EGR1, EGR2, ELMO1, EMP1, EPHB3, EPS8L1, ERRFI1, ETS2, EVI2A, EVI2B, F2RL3, F3, FAM107A, FAM13B, FBLN2, FBXL22, FCGR2A, FGR, FHL5, FKBP5, FLT1, FNDC1, FOLR2, FOS, FOSB, FOSL2, FOXC1, FOXC2, FOXO1, FOXO3, FOXQ1, FOXS1, FPR1, FPR2, FUT4, FYB1, FZD5, FZD8, GADD45B, GADD45G, GALNT15, GALNT9, GBA1, GEM, GFOD1, GGT5, GLUL, GOLPH3, GPC6, GPR132, GPR34, GPR4, GPRC5A, GPX3, GRB7, GREB1, GRN, GSN, GTF2H2, GZMK, HBEGF, HCLS1, HEMK2, HERPUD1, HHEX, HILPDA, HLA-B, HLA-DQA1, HLA-DQB1, HLA-DRB1, HOOK2, HSD11B1, HSD11B2, HSPA1B, HSPA2, HTR2B, HYAL2, ICAM1, ICAM2, IER2, IER5, IER5L, IGSF21, IGSF9, IL10, IL10RA, IL15, IL15RA, IL1R2, IL2RA, IL2RG, IL33R, IL6, IL7R, INHBB, INKA1, INMT, INPP5D, IP6K3, IPCEF1, IRF2BP2, IRS1, IRS2, ISM1, ITGAM, ITK, ITLN1, ITLN2, ITPKC, ITPRIP, JADE1, JRK, JUN, JUNB, JUND, KCNA5, KCTD21, KIAA0040, KIFC3, KLF10, KLF15, KLF2, KLF4, KLF6, KLF9, KLK11, KLK7, KRT7, LCP1, LEF1, LEPR, LRP1, LRP2, LRRC15, LRRC25, LRRN4, LTBP4, LYVE1, MAFB, MAFF, MAL2, MAP2, MARCO, MASP1, MCL1, MCM5, MFAP5, MGAT3, MIDN, MME, MMP19, MMP25, MS4A7, MT1A, MT2A, MTUS2, MUC4, MUSK, MUSTN1, MYC, MYORG, MYRF, NAMPT, NECTIN2, NEDD9, NFAM1, NFKBIA, NFKBIZ, NHERF4, NLRP3, NNMT, NOG, NR4A1, NR4A2, NT5DC3, NTRK2, OSM, P2RX1, P2RY13, PCDHB16, PCDHGB7, PCSK5, PDGFB, PDK4, PELI2, PER1, PER2, PHLDA1, PIM1, PKDCC, PLCB4, PLK2, PLK3, PNP, PNPLA2, PNRC1, PPFIA4, PPL, PPP1R10, PPP1R15A, PPP1R15B, PPP1R3C, PRDM1, PRELP, PREX1, PRKG2, PRR16, PRR29, PRSS12, QSOX1, RASD1, RASGEF1B, RASIP1, RBKS, RCAN1, RELT, RGCC, RGS1, RGS16, RGS18, RGS2, RHOB, RHOBTB1, RHOH, RNASE6, RND1, RND3, RNF122, RNF152, RORC, RUNX2, RUNX3, S100A8, S100A9, S1PR1, S1PR4, SEC14L1, SELE, SELL, SEMA3E, SEMA6D, SERPINA1, SERPINE1, SERTAD1, SERTM1, SESN1, SGK1, SH3TC1, SHISA3, SIDT1, SIGLEC10, SIK1, SLA, SLAMF6, SLC10A6, SLC11A1, SLC19A2, SLC1A3, SLC1A5, SLC25A25, SLC2A3, SLC2A4, SLC30A8, SLC43A3, SLC7A8, SLCO2B1, SLCO4A1, SLIT3, SMAP2, SMIM3, SMPD3, SNAI1, SNAI2, SOCS2, SOCS3, SOX17, SOX2, SP2, SPRY1, SPRY4, SRGN, SSC5D, SSH2, STARD8, STC1, STEAP4, STK17B, STXBP5L, TAFA2, TAGAP, TAMALIN, TBXAS1, TCF21, TCIM, TENT5B, TFPI, TGM1, THBD, THBS1, THEMIS2, THSD7B, TIMP4, TIPARP, TLDC2, TLNRD1, TMCC3, TMEM100, TMEM74, TNFAIP3, TNFAIP8, TNFRSF10C, TNFSF8, TNFSF9, TNN, TNXB, TOB1, TOB2, TRAF5, TREM1, TRIB1, TRIM63, TRIM65, TSC22D1, TSC22D3, TSPYL2, UAP1, UCP2, UNC45B, UPK1B, UPP1, UQCC2, USP2, VANGL1, VIT, VMP1, VNN2, VSIG4, VTN, WAS, WDCP, WDFY4, WFDC1, WNT10A, ZFAND5, ZFP30, ZFP36, ZFP36L1, ZFP36L2, ZFP82, ZNF30, ZNF331, ZNF540, ZNF607, ZNF608
Column: 12920_2018_379_MOESM3_ESM.xlsx-DG_vs_IC-GeneName
Caption: diabetic gastroparetics and diabetic non-gastroparetic controls (Additional file 2: Table S2). 104 of the **3**  Table S3. Differentially expressed genes in diabetic gastroparesis and non-diabetic controls. (XLSX 127 kb)

Genes (475): ABCG1, ACKR1, ACTC1, ADAMTS1, ADAMTS4, ADAMTSL1, ADAMTSL2, ADAMTSL3, ADCY2, ADCYAP1, ADGRG1, ADGRG3, ADRA2B, ADRB2, ALPL, ANPEP, APCDD1L, APOLD1, AREG, ARID5B, ARL4C, ARRDC2, ARRDC3, ATF3, AVPI1, AVPR1A, B3GNT5, BAG3, BCL6, BHLHE40, BIRC3, BMP2, BMP4, BNC1, BTG1, BTG2, C11orf96, C19orf38, C1QB, C1QTNF1, C2CD4B, C5AR1, C5AR2, C6orf141, C8orf48, CASS4, CBX8, CCDC141, CCDC146, CCKAR, CCL18, CCL3, CCL4, CCL4L2, CCL5, CCN1, CCN2, CCN5, CCNH, CD163, CD3E, CD4, CD55, CD69, CD8A, CD93, CD96, CDC42EP2, CDH1, CDKN1A, CDKN1C, CEBPB, CEBPD, CEMIP2, CES1, CGN, CH25H, CHMP1B, CHSY1, CILP, CITED2, CLDN5, CLEC4E, COL6A2, CPM, CPNE4, CPNE6, CSF1R, CSF3, CSF3R, CSRNP1, CSRNP3, CST6, CTSW, CXCL2, CXCL9, CXCR1, CXCR2, CXCR4, CXCR6, CYB561D1, CYTIP, DCUN1D3, DDIT4, DEPP1, DIAPH2, DIAPH3, DLL1, DOCK2, DOK7, DORIP1, DUSP1, DUSP2, DUSP4, DUSP5, DUSP6, EBF1, EBI3, EDNRB, EGR1, EGR2, ELMO1, EMP1, EPHB3, EPS8L1, ERRFI1, ETS2, EVI2A, EVI2B, F2RL3, F3, FAM107A, FAM13B, FBLN2, FBXL22, FCGR2A, FGR, FHL5, FKBP5, FLT1, FNDC1, FOLR2, FOS, FOSB, FOSL2, FOXC1, FOXC2, FOXO1, FOXO3, FOXQ1, FOXS1, FPR1, FPR2, FUT4, FYB1, FZD5, FZD8, GADD45B, GADD45G, GALNT15, GALNT9, GBA1, GEM, GFOD1, GGT5, GLUL, GOLPH3, GPC6, GPR132, GPR34, GPR4, GPRC5A, GPX3, GRB7, GREB1, GRN, GSN, GTF2H2, GZMK, HBEGF, HCLS1, HEMK2, HERPUD1, HHEX, HILPDA, HLA-B, HLA-DQA1, HLA-DQB1, HLA-DRB1, HOOK2, HSD11B1, HSD11B2, HSPA1B, HSPA2, HTR2B, HYAL2, ICAM1, ICAM2, IER2, IER5, IER5L, IGSF21, IGSF9, IL10, IL10RA, IL15, IL15RA, IL1R2, IL2RA, IL2RG, IL33R, IL6, IL7R, INHBB, INKA1, INMT, INPP5D, IP6K3, IPCEF1, IRF2BP2, IRS1, IRS2, ISM1, ITGAM, ITK, ITLN1, ITLN2, ITPKC, ITPRIP, JADE1, JRK, JUN, JUNB, JUND, KCNA5, KCTD21, KIAA0040, KIFC3, KLF10, KLF15, KLF2, KLF4, KLF6, KLF9, KLK11, KLK7, KRT7, LCP1, LEF1, LEPR, LOC102724428, LRP1, LRP2, LRRC15, LRRC25, LRRN4, LTBP4, LYVE1, MAFB, MAFF, MAL2, MAP2, MARCO, MASP1, MCL1, MCM5, MFAP5, MGAT3, MIDN, MME, MMP19, MMP25, MS4A7, MT1A, MT2A, MTUS2, MUC4, MUSK, MUSTN1, MYC, MYORG, MYRF, NAMPT, NECTIN2, NEDD9, NFAM1, NFKBIA, NFKBIZ, NHERF4, NLRP3, NNMT, NOG, NR4A1, NR4A2, NT5DC3, NTRK2, OSM, P2RX1, P2RY13, PCDHB16, PCDHGB7, PCSK5, PDGFB, PDK4, PELI2, PER1, PER2, PHLDA1, PIM1, PKDCC, PLCB4, PLK2, PLK3, PNP, PNPLA2, PNRC1, PPFIA4, PPL, PPP1R10, PPP1R15A, PPP1R15B, PPP1R3C, PRDM1, PRELP, PREX1, PRKG2, PRR16, PRR29, PRSS12, QSOX1, RASD1, RASGEF1B, RASIP1, RBKS, RCAN1, RELT, RGCC, RGS1, RGS16, RGS18, RGS2, RHOB, RHOBTB1, RHOH, RNASE6, RND1, RND3, RNF122, RNF152, RORC, RUNX2, RUNX3, S100A8, S100A9, S1PR1, S1PR4, SEC14L1, SELE, SELL, SEMA3E, SEMA6D, SERPINA1, SERPINE1, SERTAD1, SERTM1, SESN1, SGK1, SH3TC1, SHISA3, SIDT1, SIGLEC10, SIK1, SLA, SLAMF6, SLC10A6, SLC11A1, SLC19A2, SLC1A3, SLC1A5, SLC25A25, SLC2A3, SLC2A4, SLC30A8, SLC43A3, SLC7A8, SLCO2B1, SLCO4A1, SLIT3, SMAP2, SMIM3, SMPD3, SNAI1, SNAI2, SOCS2, SOCS3, SOX17, SOX2, SP2, SPRY1, SPRY4, SRGN, SSC5D, SSH2, STARD8, STC1, STEAP4, STK17B, STXBP5L, TAFA2, TAGAP, TAMALIN, TBXAS1, TCF21, TCIM, TENT5B, TFPI, TGM1, THBD, THBS1, THEMIS2, THSD7B, TIMP4, TIPARP, TLDC2, TLNRD1, TMCC3, TMEM100, TMEM74, TMIGD3, TNFAIP3, TNFAIP8, TNFRSF10C, TNFSF8, TNFSF9, TNN, TNXB, TOB1, TOB2, TRAF5, TREM1, TRIB1, TRIM63, TRIM65, TSC22D1, TSC22D3, TSPYL2, UAP1, UCP2, UNC45B, UPK1B, UPP1, UQCC2, USP2, VANGL1, VIT, VMP1, VNN2, VSIG4, VTN, WAS, WDCP, WDFY4, WFDC1, WNT10A, ZFAND5, ZFP30, ZFP36, ZFP36L1, ZFP36L2, ZFP82, ZNF30, ZNF331, ZNF540, ZNF607, ZNF608
Column: 12920_2018_379_MOESM3_ESM.xlsx-DG_vs_IC-GeneID

Genes (319): ABCB5, ABL1, ACKR1, ADAMTS1, ADAMTS4, ADGRG1, ADORA3, ADRB2, ALDH1A2, ALOX15, APOLD1, ARC, AREG, ARRDC2, ATF3, AVPR1A, BAG3, BCL3, BCL6, BCOR, BHLHE40, BIRC3, BMP2, BNC1, BTG1, BTG2, C11orf96, C12orf75, C2CD4B, C5AR1, C8orf48, CCL2, CCL4, CCN1, CCN2, CD163, CD69, CDC42EP2, CDH3, CDK17, CDKN1A, CEBPB, CEBPD, CEMIP2, CGN, CH25H, CHMP1B, CHRM2, CHST15, CILP, CITED2, CLDN1, CLDN15, CLEC4E, CLIC3, CPB1, CPXM1, CPZ, CRACDL, CRISPLD2, CSF3, CSF3R, CSPG4, CSRNP1, CST6, CXCL2, CXCR2, CXCR4, CYB561D1, CYTIP, DDIT4, DEPP1, DIAPH2, DNAJC22, DORIP1, DSC3, DSG2, DUSP1, DUSP2, DUSP5, DUSP6, DYSF, ECHDC3, EDN1, EGR1, EPS8L1, ERRFI1, ETS2, F2RL3, F3, FAM107A, FBXO32, FCGR2A, FKBP5, FNDC1, FOS, FOSB, FOSL1, FOSL2, FOXC1, FOXO1, FOXS1, FPR1, FRAS1, FZD5, GADD45A, GADD45B, GADD45G, GALNT9, GCNT2, GCOM1, GEM, GFOD1, GIMAP7, GLDN, GLUL, GPR3, GPR4, GPR78, GRB7, H2AC25, HBEGF, HEMK2, HHEX, HLA-DRB1, HOOK2, HSPA1B, HSPA2, HSPA6, HTR2B, IER2, IER5, IGSF21, IGSF9, IL10RA, IL17RD, IL33R, IL6, IL7R, INHBB, IP6K3, IRS1, ITGAX, ITK, ITLN1, ITLN2, ITPKC, ITPRIP, JUN, JUNB, JUND, KCNA4, KCNA5, KLF10, KLF15, KLF2, KLF4, KLF9, KLHL25, KLK11, KLK7, KRT19, KRT5, LDLR, LFNG, LHPP, LRATD2, LRP2, LRRN4, MAB21L2, MAFF, MAL2, MASP1, MCL1, MGAT3, MIDEAS, MIDN, MMP19, MMP25, MS4A7, MSLN, MUC16, MYC, MYH14, MYORG, MYRF, MYZAP, NAMPT, NEDD9, NFKBIA, NHERF4, NID1, NLRP3, NNMT, NOCT, NOS2, NR4A2, NT5DC3, NTRK2, NTSR1, OSM, P2RX1, PCDH18, PCK1, PDK4, PER1, PGA4, PHLDA1, PIM1, PKD1L2, PKDCC, PKHD1L1, PLAUR, PLK2, PNRC1, PPP1R10, PPP1R15A, PPP1R15B, PPP1R16B, PRDM1, PRG4, PRR15, PRR33, PTCH1, RASD1, RASSF9, RBP1, RBP4, RCAN1, RELT, REPS2, RGS1, RGS16, RGS4, RHOB, RHOBTB1, RHOH, RHOU, RND1, RNF122, RORC, RUNX2, S100A8, S100A9, S1PR1, SCUBE1, SELL, SEMA4B, SEMA6D, SERPINE1, SERTM1, SGK1, SH3TC1, SIGLEC10, SIK1, SLA, SLC11A1, SLC19A2, SLC25A25, SLC28A3, SLC2A3, SLC7A5, SLCO2B1, SLCO4A1, SLITRK4, SMIM3, SMPD3, SNAI1, SOCS2, SOCS3, SOX17, SPC24, SPRY4, SRGN, SSTR1, STAB1, STC1, STK17B, SUSD6, TAMALIN, TCIM, TENT5B, TGIF1, TGM1, THBD, THBS1, THEMIS2, THSD7B, TIPARP, TIPE1, TLDC2, TMEM100, TMEM151A, TNFAIP3, TNFSF8, TNFSF9, TNN, TOB2, TREM1, TRIB1, TRIM29, TSC22D3, TSPYL2, TWIST1, UBC, UNC119B, UPK1B, UPK3B, UPP1, VMP1, VNN2, WFS1, WNT10A, WT1, ZBTB9, ZC3H12A, ZFAND5, ZFP36, ZNF503
Column: 12920_2018_379_MOESM2_ESM.xlsx-Sheet1-GeneName
Caption: differentially expressed (FDR < 5%) among diabetic gastroparetics and diabetic non-gastroparetic controls (Additional file **2**)  Table S2. Differentially expressed genes in diabetic gastroparesis and diabetic controls. (XLSX 93 kb)

Genes (319): ABCB5, ABL1, ACKR1, ADAMTS1, ADAMTS4, ADGRG1, ADRB2, ALDH1A2, ALOX15, APOLD1, ARC, AREG, ARRDC2, ATF3, AVPR1A, BAG3, BCL3, BCL6, BCOR, BHLHE40, BIRC3, BMP2, BNC1, BTG1, BTG2, C11orf96, C12orf75, C2CD4B, C5AR1, C8orf48, CCL2, CCL4, CCN1, CCN2, CD163, CD69, CDC42EP2, CDH3, CDK17, CDKN1A, CEBPB, CEBPD, CEMIP2, CGN, CH25H, CHMP1B, CHRM2, CHST15, CILP, CITED2, CLDN1, CLDN15, CLEC4E, CLIC3, CPB1, CPXM1, CPZ, CRACDL, CRISPLD2, CSF3, CSF3R, CSPG4, CSRNP1, CST6, CXCL2, CXCR2, CXCR4, CYB561D1, CYTIP, DDIT4, DEPP1, DIAPH2, DNAJC22, DORIP1, DSC3, DSG2, DUSP1, DUSP2, DUSP5, DUSP6, DYSF, ECHDC3, EDN1, EGR1, EPS8L1, ERRFI1, ETS2, F2RL3, F3, FAM107A, FBXO32, FCGR2A, FKBP5, FNDC1, FOS, FOSB, FOSL1, FOSL2, FOXC1, FOXO1, FOXS1, FPR1, FRAS1, FZD5, GADD45A, GADD45B, GADD45G, GALNT9, GCNT2, GCOM1, GEM, GFOD1, GIMAP7, GLDN, GLUL, GPR3, GPR4, GPR78, GRB7, H2AC25, HBEGF, HEMK2, HHEX, HLA-DRB1, HOOK2, HSPA1B, HSPA2, HSPA6, HTR2B, IER2, IER5, IGSF21, IGSF9, IL10RA, IL17RD, IL33R, IL6, IL7R, INHBB, IP6K3, IRS1, ITGAX, ITK, ITLN1, ITLN2, ITPKC, ITPRIP, JUN, JUNB, JUND, KCNA4, KCNA5, KLF10, KLF15, KLF2, KLF4, KLF9, KLHL25, KLK11, KLK7, KRT19, KRT5, LDLR, LFNG, LHPP, LOC102724428, LRATD2, LRP2, LRRN4, MAB21L2, MAFF, MAL2, MASP1, MCL1, MGAT3, MIDEAS, MIDN, MMP19, MMP25, MS4A7, MSLN, MUC16, MYC, MYH14, MYORG, MYRF, MYZAP, NAMPT, NEDD9, NFKBIA, NHERF4, NID1, NLRP3, NNMT, NOCT, NOS2, NR4A2, NT5DC3, NTRK2, NTSR1, OSM, P2RX1, PCDH18, PCK1, PDK4, PER1, PGA4, PHLDA1, PIM1, PKD1L2, PKDCC, PKHD1L1, PLAUR, PLK2, PNRC1, PPP1R10, PPP1R15A, PPP1R15B, PPP1R16B, PRDM1, PRG4, PRR15, PTCH1, RASD1, RASSF9, RBP1, RBP4, RCAN1, RELT, REPS2, RGS1, RGS16, RGS4, RHOB, RHOBTB1, RHOH, RHOU, RND1, RNF122, RORC, RUNX2, S100A8, S100A9, S1PR1, SCUBE1, SELL, SEMA4B, SEMA6D, SERPINE1, SERTM1, SGK1, SH3TC1, SIGLEC10, SIK1, SLA, SLC11A1, SLC19A2, SLC25A25, SLC28A3, SLC2A3, SLC7A5, SLCO2B1, SLCO4A1, SLITRK4, SMIM3, SMPD3, SNAI1, SOCS2, SOCS3, SOX17, SPC24, SPRY4, SRGN, SSTR1, STAB1, STC1, STK17B, SUSD6, TAMALIN, TCIM, TENT5B, TGIF1, TGM1, THBD, THBS1, THEMIS2, THSD7B, TIPARP, TIPE1, TLDC2, TMEM100, TMEM151A, TMIGD3, TNFAIP3, TNFSF8, TNFSF9, TNN, TOB2, TREM1, TRIB1, TRIM29, TSC22D3, TSPYL2, TWIST1, UBC, UNC119B, UPK1B, UPK3B, UPP1, VMP1, VNN2, WFS1, WNT10A, WT1, ZBTB9, ZC3H12A, ZFAND5, ZFP36, ZNF503
Column: 12920_2018_379_MOESM2_ESM.xlsx-Sheet1-GeneID

Paper: PMC6081936
